Source: Rummagene, which extracts columns of genes from supplementary tables. Genes are given as human symbols even where the study used another organism, and not in the table's order.

Genes (25): ADGRG1, ADM, ADRB2, AHRR, B3GNT7, CCL4, CCR2, CD160, CST7, DTHD1, ENPP5, GZMH, HHEX, KLRD1, KLRF1, LPAR6, MAF, PRF1, S1PR5, SH2D1B, SOCS6, SSPN, TBX21, TFEC, TGFBR3
Column: 12864_2017_Article_3565.nxml--Unnamed_0
Caption: MSC and NTC; interestingly no significant differences were detected between NTC and MSC (Table **3**)  qRT-PCR validation of expression changes that were unique to either SMK-NTC or SMK-MSC comparisonGene SymbolUnique to SMK vs. NTCADRB2B3GNT7CCL4CCR2aCD160CST7DTHD1ENPP5GPR56GZMHHHEXKLRD1aKLRF1LPAR6MAFaPRF1S1PR5aSH2D1BSOCS6TBX21TFECaTGFBR3Unique to SMK vs. MSCADMSSPNaAHRRa

Genes (36): ADAMDEC1, ADM, ADORA2B, AHRR, CACNA2D2, CCR10, CLCN4, CLEC10A, COCH, DOCK4, FPR3, FUCA1, FYN, GPR15, GZMA, GZMM, IGL, JCHAIN, KLRB1, LDLRAD3, LRRN3, NAIP, NKG7, PID1, PRSS23, PTGDR, PTGDS, PTPRO, SASH1, SLITRK4, SSPN, SYTL3, TMEM45B, TMTC2, TRD, VSIG4
Column: 12864_2017_3565_MOESM5_ESM.xlsx-Table_4-Unnamed_0

Genes (93): ABCB1, ADAMDEC1, ADGRG1, ADRB2, AGAP1, AKAP5, ANKRD50, B3GNT7, B4GALT6, BNC2, C1orf21, CACNA2D2, CCL4, CCR2, CD160, CHST2, CLEC10A, CLIC3, COL13A1, COLGALT2, CRIM1, CST7, DLG5, DTHD1, DYNC1H1, ELOVL6, ENPP5, EOMES, F2R, FASLG, FEZ1, FGFBP2, FUCA1, FYN, GNAL, GPR15, GZMA, GZMB, GZMH, GZMM, HHEX, HOPX, IRAK2, KLRB1, KLRD1, KLRF1, KLRG1, LGR6, LPAR6, LPXN, LRRN3, MAFF, MAP3K8, MCTP2, MYBL1, NCAM1, NKG7, NUAK1, PDGFD, PELI1, PHLDB2, PID1, PMCH, PPP2R2B, PRF1, PRR5L, PRSS23, PTCH1, PTGDR, PTGDS, PYHIN1, RHOBTB3, RUNX3, S1PR5, SAMD3, SASH1, SH2D1B, SLAMF7, SLC4A4, SOCS6, SPON2, SYTL2, SYTL3, TAGAP, TBX21, TFEC, TGFBR3, TLE1, TMEM45B, TOX, TRD, TTC38, YPEL1
Column: 12864_2017_3565_MOESM3_ESM.xls-Smoke-Non-rawData-remove-batch--Gene_Symbol

Paper: PMC5307792
